Gene lists read by software from the paper's tables and supplementary files (Rummagene). Names were converted to human gene symbols, whatever the organism studied; row order is not kept.

Genes (5): ABCB1 ABCC2 ABCG2 SLC15A1 SLC22A1
Column: membranes-11-00736.nxml--Gene_Name
Caption: inhibitors and inducers of transporters in vital organs of the body, as shown in **Table 4**  Substrates, inhibitors and distributions of several common transportersABCB1ABCG2SLC15A1ABCC2SLC22A1SLC47A1/2

Paper: PMC8538571
